Paper: PMC11443744 (part 1 of 3)
Source: Rummagene, which extracts columns of genes from supplementary tables. Genes are given as human symbols even where the study used another organism, and not in the table's order.

Column: 13229_2024_625_MOESM2_ESM.xlsx-List_of_Tables-List_of_Tables
Genes (14): DENND2B, IL24, MMP11, KLF6, ST14, ST7, SDCBP, CD82, CADM1, ST18, CRYBG1, RECK, CDK2AP1, ST13

Column: 13229_2024_625_MOESM2_ESM.xlsx-ST4-Unnamed_2
Genes (2428): MBP, ISX, NCBP2, FGF10, FOXJ3, STC2, SLX1B, DMPK, EVX2, RPP25L, U2SURP, IYD, XPO5, CLPSL1, RUFY4, ETDC, S100A7A, ENPEP, NRG4, AKR1C2, MRPS27, STOX2, CNEP1R1, MRPL24, TNFAIP6, TP53TG3D, ABCA8, POU2AF2, SCNN1B, VASN, GALNT13, PPP4R3C, IFT52, IRF2BP1, HCN4, TRPC7, TPD52, ITGAM, SBK3, PEX39, MPND, SLC41A2, SNX32, AFF3, FOXH1, EFCAB7, OPRK1, OR13H1, PLEKHO1, PRDM9, NOX5, NHEJ1, PRRG2, TSLIG3A, FAM199X, TTLL13, MAB21L1, F12, GRB7, ST3GAL3, SLC22A3, ZNF771, SFT2D2, TLL2, ENC1, SERPINA11, H3C15, C12orf75, ALOX12, NFIB, KCNA2, SPINT1, H2AZ2, GRM4, NID1, ANKRD23, WDR27, KRT7, SPTY2D1, FAM204A, GHRHR, ZNF556, MUC3A, MSTN, GABRP, SGO2, NANOS1, CPZ, XPNPEP2, ZSCAN5A, MAMLD1, CFD, TPPP, BGN, ESYT2, SPTBN4, PVALEF, ZC3HAV1, FAM114A2, TNNT1, SLC1A4, SH2D3A, ITGB4, NGDN, ZNF284, UCN, PCGF1, TTC3, MICB, HLA-G, CASC3, ACSS1, CBX4, SLC32A1, DMRTB1, CHRNA1, FOXS1, CYP2E1, VSTM2A, EYA1, UTP4, GPR61, SQOR, PRPS1L1, TRIM66, PRAMEF12, SPSB4, SSTR1, THRB, IQCF1, CALML4, TMEM80, CCL2, GORASP2, ST3GAL5, HTR1D, CD53, EXTL1, HEATR9, RAB43, GALR2, MIGA2, CDK5R2, FLRT1, SOX2, GSTM3, C1orf94, TDRD6, RALGDS, FGF8, FSCB, PDILT, UMAD1, NR3C2, PHETA1, PALB2, GREM2, SLC16A6, RASA4B, DLL1, ITGA8, NUDT13, ADAMTS17, PDLIM1, KLHDC4, COPRS, CNOT1, C5AR2, DYNLT2B, C1orf162, KRTAP22-2, CACNG8, CD74, FXYD2, ZFHX4, ANKRD53, APBA1, FGF16, PREX2, DLX1, PDGFA, TPH1, APOA1, BIRC3, PPP2R2B, SPP1, KCP, ANXA1, MAP7, EPB41L3, CCN2, SEMA3E, POLD4, EPCAM, CACNG4, KIF1C, PRKD3, CEP76, CACNA1I, SRL, SYTL2, TIMP3, NPY2R, GRAMD4, CCL27, DUSP22, MS4A7, LHFPL1, MMP27, LRRC74A, PANK3, UBE2D4, SRY, ZNF474, BTNL9, TJP2, MYO16, DAZL, LY6H, HDGFL1, TMEM102, WDR73, GPBP1, POLE3, RILP, FGF7, CPT1A, SMTNL1, ZXDB, LIN9, VWA5B1, CRHBP, POLR2J3, IRF6, DCN, ARMC2, PIGP, ERMARD, RYBP, BSDC1, OR52E6, CA7, INHBC, GABRR3, OR4M1, SNAI2, FLRT2, AZGP1, SCN2B, RCN3, SCML2, KHDRBS1, AMN1, PLK5, AGTRAP, PYDC1, SPMIP4, BAZ2B, EPHA8, LTB, RD3L, KHDC3L, RNF25, RARRES2, TEC, SDHAF4, F3, CEP290, CEP192, KCNK3, LDAF1, UBQLN4, CXCL16, BRINP1, ZNF384, F2RL1, LYSMD1, BCLAF3, RNF10, TF, PAH, UQCC3, DENND2C, CORO1A, GLDC, CCDC69, CDK20, SYNPO2, OCEL1, CBR3, CLIC6, PTGR2, GIPC2, ABCB10, UPK3A, IMMP1L, ESR1, ACER1, TDRD5, NEURL4, TMEM82, LGALS1, MYOZ1, PDSS1, GABRA2, CTSV, MTREX, PKD2L1, TSPAN9, SACK1G, GPR83, HCK, TUBA3D, ZBED11, SCRN3, MKRN1, HTR7, CATSPERQ, SLC12A5, ARPIN-AP3S2, GRK5, THBS2, SF3B3, PLEKHB2, ZDHHC20, PTAFR, CRYBG1, CDH5, ULK2, ZIC2, TELO2, SLC30A3, GPX6, HYCC2, GSTA1, MAGEB2, FAM170A, HEATR5A, ELMOD1, MAP1A, XPOT, MSR1, PLVAP, PRRC1, IFT56, UGGT1, C3orf80, CLEC14A, SUSD5, RGCC, POLR1C, SLC18A2, SLCO2A1, FAM110D, GDF10, IL18R1, TTYH3, PNMT, AGT, TENM4, TIMD4, ANTXR2, LVRN, HLA-F, FGFR2, RCBTB2, NCAM2, BMP3, RHOB, PLAT, SLC22A10, C5orf63, CDX1, PCSK1, PLCL2, ZNF468, HDGFL2, NUP155, DENND2B, GLYATL1, XKR9, MOK, SALL1, HOMEZ, NT5C1B, LEFTY1, CNBD1, PORCN, PCDHAC1, NHLRC4, INO80C, CD2AP, SNX15, CATSPERE, PIK3CB, TBX5, C5, SULT2B1, MORC1, BOLA3, GP1BB, IL3RA, PIGV, SNRPN, TNF, NADK, KLF5, MTLN, UTF1, PIK3CD, PLA2G4C, ZBTB33, IER3, PTPRH, WARS2, PTPRB, NPBWR1, KCTD9, CCDC158, DIS3L, RRN3, MATK, VPS13C, KCNG1, DIRAS3, PRICKLE2, SCNN1A, DKKL1, RPS27L, MYOF, CLOCK, RP1, MDH1B, BRI3BP, PCDHA13, KCNAB1, CYP2B6, DACH1, RELB, POSTN, SGK1, TRIM5, UPP1, SCN4B, ANKRD66, NME5, SEC14L6, CYP2D6, DPP8, RASGRF2, ICAM4, ANKDD1A, RNF13, LUM, CCDC127, KCNJ13, DRD2, GRXCR1, CYP2F1, ARX, CORT, KRT19, DDR2, RYR2, TNK1, MROH9, GLRB, SLC10A5, SLC35D2, GALNT3, GPR45, GPAT4, SNX33, GBA3, ZNF830, GRTP1, ZFP1, FGFR3, TAS2R60, CEP250, TMEM234, CLASP1, TMEM26, RIMS1, PGF, PCDHB5, ODAD4, IRF5, FOXO6, STAU2, DAZ3, RNF223, SMIM24, APCDD1, HNRNPUL2, ANKRD34C, CD44, ALG11, PRKCH, NRSN1, COL9A2, ACAP3, EXOC5, PCBP4, PCDHB11, MTNR1A, COG2, ZNF431, UCP3, TRMT5, ACE2, CLDN7, NCS1, WNT10B, CRIPTO, STMN3, GABRR1, GNG8, LMF1, VIM, NREP, CARD9, MARCHF4, B3GNT5, HEYL, ITPK1, TFAP2A, BZW2, OTUD5, C2orf15, COX4I2, NUDT9, ZNF862, CSF1R, ZFP90, ECSIT, CDYL2, PSKH2, IL26, GNG3, GALNT15, ITGB5, STX17, PRRT4, PARP6, EOGT, FAM13C, SYCE1L, LCA5, SLC24A4, PRLH, CACNB3, PDLIM4, TSEN34, SEMG1, KRTAP29-1, MUC4, CDC50A, TMEM40, DHRS3, L1CAM, TMEM74, LITAF, ANKRD44, PIGM, RUMY3, CDA, MEOX2, TUBA3E, C1orf226, SNCA, ANXA3, GSC2, COL9A3, ENTPD7, TMEM70, KLK1, PSMG4, PTP4A3, POFUT4, CD55, NHSL2, CR1, MPC1L, STAT4, TRMT10B, CFAP210, HPN, BCHE, RBM7, CXorf66, TMEM200B, IFI6, ZMAT3, SCAMP4, TIMMDC1, RAB19, MT1X, RNF32, SLC46A2, SCN5A, ZNF778, DNAJC22, FOXE3, USP35, UBL5, CFAP68, GCGR, SOX15, P2RX1, SCFD2, PCNX1, POMT2, LGALS9C, BSCL2, ADAM11, APOE, ADO, HS3ST3B1, GPX3, LRRN4, COL4A4, CTSS, LRRIQ4, ZNF440, LYRM9, PIGS, OOSP4B, ZNF780A, FGF2, TIPIN, PPIC, TUBA4A, KIF2C, LOC102724474, TOMM40, TMEM91, MPZ, PLXNB3, IRX2, FAM163A, NUAK2, UNC79, SLC6A6, MYPOP, TNFAIP3, NEK9, BTN3A2, NT5DC3, LAPTM5, SGO1, CRYZL1, MICAL2, JPH3, TM9SF1, MROH2A, RFPL3, HOOK3, GUCA1A, OR2A5, ADAMTS16, AMOTL2, ZIC3, SLC36A2, CABP7, FBXW10, TNFRSF8, ENPP3, ZNF521, UBE2F, CLDN3, AKAIN1, TGFBI, COL2A1, TNS1, GIPR, COL11A1, RHBDL3, CTU2, WBP1L, SKOR1, P2RY1, ITGA4, CHIC2, TRIM35, SIGMAR1, SLC1A1, LILRA1, MORN4, LSMEM2, MAS1L, TFAP2B, DBF4, GABRB3, NTS, C4orf36, ICAM1, FOSL1, CFAP299, EHD3, ANKRD20A1, B4GAT1, STRIP1, LRATD2, NUP50, POLR3C, MAP1LC3C, ARHGAP11A-SCG5, DNAAF3, NAT16, KLHL5, TNFRSF6B, IL20RB, KLK7, POTEB3, GPX2, MAP1S, C19orf18, FERD3L, APOL2, PMVK, HDAC4, DNAJC6, NACC1, PIP4K2C, MORN3, SLC30A4, CEP128, MBNL2, TGFBR3, PDLIM5, CPTP, CORO1B, RSPO2, C2orf66, MT1F, SYTL5, TWIST1, ATXN7L3, PQBP1, IZUMO3, PAX3, DPYD, LYST, GFRA1, TOR1AIP2, TM4SF20, LY6G6C, ITPR2, OAT, CHRNB2, PPARGC1B, SNX25, MUC16, FGL2, TECTA, FBXL6, FAM120A, NR5A2, CLASP2, NR1I2, FOXL2, FBXL16, CDH6, CEP350, IZUMO2, RAB3IP, IFITM1, SLIT3, PENK, KIRREL1, CIMAP1B, UTS2B, DHRS4, ZNF793, ZBTB16, EEPD1, CD302, USP17L2, PDGFRL, PDE6G, GAS2, P2RY2, SPACA6, ZNF618, GRIA4, ATP2B2, MASTL, FAM20B, C20orf204, SAMSN1, PRELP, TGFB3, CSTF2T, SSPN, THBS3, GDPD3, CELA2A, BST2, NTRK2, HPX, ATP8A1, FRMD6, SPACA1, NR2F1, HECTD4, SIDT1, UGT8, ALDH3B2, APOD, SOX9, TMEM212, PURA, USP6, LUZP4, SOX10, GUCY2C, ENPP1, SLFN5, TMOD3, KISS1R, IFI27L2, FGD6, CKMT2, PCDHGB7, VSTM2L, SYNJ2, SAMD10, GPR17, CYB561D1, BATF, PLPP2, HHEX, CDH10, TPRG1, KCNC1, MSGN1, GGN, FATE1, SLC35A4, TMEM132D, NRP1, IKZF1, ANTKMT, DKK1, GATC, BAIAP2L2, FOXK1, NHLH1, MRPS22, NOL11, VOPP1, TNFSF11, OTUD4, HOATZ, HEY1, SCRT1, ELAVL4, PNMA8C, CLDN18, LLGL2, TENT2, GPHN, TMEM270, SEPTIN9, CDH11, SIX5, ARB2A, OLA1, LHPP, BDH1, MAN1A1, TPRX1, DAB2, PRKCG, MSANTD3-TMEFF1, ARHGAP9, HTR3A, CENPVL2, TSPY3, MIA, GJB4, TACSTD2, TNFRSF9, TXNRD2, MAGEA2B, NDNF, CENPL, FUCA1, NR2F2, COMT, MAD2L1BP, SFT2D3, GNMT, MAP3K9, FCHO1, FMOD, ECHDC3, PPP2R2D, STON1-GTF2A1L, SHOC1, RAET1E, UGT1A9, MMAB, ZNF682, PCDH1, COG1, HRH2, KCNK1, SOX3, STAC2, RFTN1, PKLR, IGSF23, ZNF646, IFNK, CLTRN, AQP7B, LXN, BBLN, TAP1, SLC5A8, CLEC4M, PTGES2, GABRR2, TP53I11, SMAD7, FOXA3, OR6K3, MMP26, FUT2, NAALAD2, EPHA5, TIPARP, CBS, PLBD2, TCL1B, FADS6, SEPTIN14, FOXD4, BHLHA15, LRP2, RAB42, RAB31, COA5, ATP1A2, CA8, ICA1, RIN1, FADS2, CNOT6, UGT1A3, ZNF165, ZFR, MOB3B, SPIB, SOX5, YJU2B, SYAP1, CCDC82, CXXC1, TFAP2C, ZIC5, SS18L1, ZBTB43, NOX4, COL3A1, INPP1, TNNI1, WDR33, TMC3, CYTL1, HCAR2, CDYL, DAGLA, ANKAR, BNIP5, LRIG3, SCRN2, IRGM, MUC13, ATG4D, MEGF9, FAAH, BBC3, TSSK4, NOP53, MTMR8, KDM1A, IL15, C8orf82, TMEM248, MYL3, POU3F3, ECM1, MLH3, CLEC7A, PLXNA2, BCORL1, NR4A3, C1QTNF12, AK4, TBC1D10B, AKR1C1, F2RL2, PAX5, RNASEH1, OPRD1, CNTN3, LOX, ACP3, MAL, EDNRA, GOLGA8M, NODAL, SLC5A11, PCNX2, PROM1, MAP2, HTR1F, LETM2, VAMP8, DUSP8, AGTPBP1, CENPK, PHYKPL, SPATA31A6, FUT1, GLI1, S100B, EID1, SNTG2, MYOCOS, FZD1, SGCD, MARCHF7, TEDC2, CELF6, TET3, MLC1, EBP, GRIK2, MAT1A, ZNF821, MAIP1, ZNF584, OMA1, TBX4, GABRA5, CADM4, NRIP1, LRTM3, STK38, PPEF1, ADD2, USP17L15, CYTH3, FBN1, CDC37, MAPK10, TBX2, TARS2, EDN3, EFEMP1, ASPNAT, KIAA0930, COLQ, SFRP2, GGT1, TRIM73, KRTAP7-1, TRABD2B, YARS2, BPIFB1, FCGR2A, COL28A1, KLHL6, SFN, CRYL1, CNGA1, ABCD2, KCNQ1, MADCAM1, RPTOR, DPF3, SSTR3, DOCK2, GSDME, KHDRBS3, GRIA2, PCDHB10, HOMER2, PLAC1, CAMK2A, LCK, LAMA4, PRRX1, ANKRD62, PPAN-P2RY11, ALOX5, NEUROD2, RAB3B, CISD2, RNF14, HECW2, KCNJ8, IL21R, ZC3H10, C6orf141, CASP4, FAM13B, SVOPL, ERAL1, PLA2G12A, INSL5, FAM168B, GNB3, GLMN, LIN54, ARHGDIB, DDC, MEIG1, NQO2, CCN4, LARP1, TJP3, GGT5, PCDHB6, MRPL50, GATA3, GRHL2, MFSD11, ATP13A5, FANCD2OS, ITGA11, VPS39, OAS3, PDE4A, TIMP4, MT1H, B3GALT1, FRA10AC1, DLL4, PHB2, OTULIN, RASGRP2, FAM237A, CIZ1, POU6F2, RPS6KA5, GAD2, TNK2, SPMIP3, SLC26A8, POU2F3, RIPK4, CDKN2D, KLRC4, S100Z, EPDR1, KCTD16, EFCAB13, GJA4, CLRN2, AQP1, C1orf198, TLL1, TRIM46, BCL2L14, ESRP2, ELAVL3, TRAT1, ZNF747, STRA8, TUBA1A, ZSCAN32, OR4F29, AQP4, NXF1, PLD3, TMEM183A, SNX14, SORL1, MAPRE2, FBXO3, PPP1R3C, SH3KBP1, MYADM, KLK15, IL15RA, DCTN3, TIMM23B, AFF2, PSMB8, NLGN2, STXBP2, OR2B6, SNX24, FZD2, ZNF716, ST14, HTR2C, BBS7, PCDH10, ZNF676, DGLUCY, RNF144B, TNIP1, TEX15, UBA2, GJA3, DOK5, ADM2, B3GALNT1, SLC16A4, ABITRAM, CPNE4, SERPINE3, ITPRID2, ZFP69, UGP2, CHRM4, PDGFB, ASCL3, BDKRB2, GLS2, CYP26B1, MTA3, PDPR, ESCO1, TNFSF15, PMP22, ABTB2, PNP, NBPF4, WDR25, HSD11B2, FKBP8, ATP6V1D, DDN, FCRL1, MRTFB, SLC25A27, GIMAP1-GIMAP5, BCDIN3D, EPPIN-WFDC6, MTF2, SLC8A3, SOSTDC1, BNC1, CASQ1, IL10RA, FIBIN, RASAL1, MTPN, MYO7A, EXOSC4, TNFRSF25, EXOSC7, TLR3, SMYD1, CMTM4, RHBDF1, SLC36A4, BLOC1S5, C22orf31, NIPA1, OR4F21, ARHGAP12, ZNF304, EMID1, HIVEP3, GJA9, KCNT1, B4GALNT1, FAM89B, LY6G5B, GLCE, KRTCAP2, ZNF529, EID2, ARHGAP27, EBF1, HMGCLL1, PAPLN, COL13A1, CACNG7, CDCA7, IQGAP3, AQP7, RAB3GAP1, ZFYVE26, HEPACAM2, FAM228B, NUP54, DNAH6, PROSER3, CTXN2, DYSF, AKAP1, SP9, ADCYAP1, TERF1, GRPR, KLHL42, CAPN3, PAGE2, PLA2G2A, HLA-DOA, TEX50, TRIM36, ADGRA3, ILKAP, CDH3, CYP2U1, LCN12, TMPRSS5, TMEM150A, NXPH4, ULBP2, PI4K2A, SMIM17, LSM5, LSM1, MAGEA4, PCDHB7, ZDHHC12, CNTF, FBXO45, OSGEPL1, SYN2, AGAP1, MROH2B, SAMD15, ZEB1, LGI3, DGKK, FAM177B, PRKCE, RD3, UBASH3B, IFT70A, PHLPP1, RPL23, CCDC13, NELL1, ANO1, CEP126, CCNB3, C4B, RXRG, PIH1D2, ANO8, CCPG1, IFIT3, PTX3, RASGRF1, MRPL55, CACNA1D, NTAN1, CALB1, PDGFRB, NRG1, BCAP31, PRG4, AMER3, NAIP, RFT1, TBC1D2B, PYROXD2, EXOC1L, HACE1, SLA, UNC13A, LDLRAD1, FOXC2, CEBPA, ARNT2, ANOS1, TNFRSF10C, INPP4B, NRCAM, PKNOX1, SCN3A, IDO1, GRID1, ATP2A3, HAS3, KCNRG, TMEM54, MDGA2, ABCA7, LOC102724159, TFDP3, PTGER2, TNPO3, ZNF429, PRODH, ITIH3, SLITRK2, CDKN2C, LTN1, SLC38A7, CRIP2, PRMT5, KIF1A, CDPF1, CYP2A13, KCNB2, KRTAP9-7, RLBP1, LRRC70, TM4SF18, ZAP70, PECR, PCDHGA8, ME1, PLEKHN1, DNTTIP2, SYCE3, GATA2, CYP1A1, LCOR, RUVBL2, ALX3, HAS1, TFB2M, SNAP25, URAD, C12orf71, MBD6, LSM10, SCNN1G, CST6, SPRYD4, ZFTA, BTN2A1, PAK4, GATAD1, EDN1, C21orf140, BRF2, CST8, EPHA1, CCDC17, TEDC1, ASS1, ZNF705G, ASIC4, PPL, ADAM12, KLC3, CD40, LRRIQ3, VSNL1, B3GAT2, ITIH4, CYB561, CDK19, FZD6, ZNF765, NOL8, ABCA9, PITX2, PTPRR, ASB2, PHGR1, A1CF, POU5F1B, DPP4, FOCAD, SLC29A1, CYB5A, DUSP5, PLA2G4A, BBIP1, GFRA3, RIPPLY1, FAM186B, TRPV5, H2AP, ZDHHC13, FLT1, ZCRB1, NXPH3, ASXL1, AGBL3, VIPR1, ATP8B1, PLPP7, CPSF2, GPC4, TOMM5, DOLK, CYYR1, WDR55, ALB, PCDHGB5, HTR6, NPIPA8, CLCNKA, SEMA5B, CXCR6, OR6S1, MAP1LC3B2, CCNA1, MED9, KCNJ10, NDOR1, HECTD3, UNKL, LOXL1, PELI2, FHOD1, ADGRG2, KPNA7, ATOSA, CITED2, TTC28, CATSPER2, SAMD1, ARL15, GARNL3, TAF8, NDUFC2-KCTD14, LIN7B, LIPT1, F11, GGA1, SYT16, MCAM, SRPX2, TEX13A, NEFM, CRYBB1, CUBN, MED19, POMC, LOC102724652, STK33, EPHX1, CXCL1, KCTD19, LRRC8A, GPR173, TSLIG1, PMP2, MICOS10, PRR7, IL6R, SLC4A7, CYB561D2, CSDC2, GCHFR, ZNF518A, SPANXN3, TNFRSF10A, NHLRC3, WDR53, MMP9, ARMC6, HTRA3, NUTM2E, DUS4L, GALNT18, FAF1, GJB1, MYBPC2, PTGFR, OR52K1, SMARCD3, NDUFA12, ATRIP, PDYN, ATPAF2, CDH1, ZNF550, TRIM13, CIMAP2, GOPC, CCNG2, SFT2D1, KLHL2, NT5E, PIK3AP1, H2BC11, SELENOM, DEDD2, HYKK, CDADC1, ASIC2, SERPINA5, ADGRA1, SRPRB, OVOL1, TEPSIN, CLCA4, RNF187, LGALS4, NFATC4, ST6GALNAC3, TMED8, MIPOL1, PCDHGC3, TRIM7, HMX2, LYRM4, SRRM3, PHC1, SPATA17, ACRBP, FTSJ3, CPA1, F11R, NUAK1, ARSF, COL14A1, PHF24, CAPSL, TNNI3, KCNS3, WDR43, KLHL29, SLC15A1, FDCSP, NALF2, KDM7A, CD1D, ARTN, MYH2, SLF1, PPFIA2, TMEM174, MAS1, EMC10, TRPA1, GCNT3, TAS2R14, WDR20, ATP2B3, AKR1C3, SOX14, KCNJ11, GALR1, NAGS, TPST2, CCDC39, ZFYVE19, BTG2, EMILIN3, GSTCD, TACC2, MAPK8IP1, NME8, JSRP1, CMTM3, C1D, SLC25A19, CLPB, PTPRO, PRSS8, NLRP14, CACNA1F, DAB2IP, NEMP2, SGCZ, RHBG, ZNF562, HNRNPR, G6PC2, PLAAT4, ASCL5, WNT4, ZNF552, GOLGA7B, MOGAT3, BCL9L, NISCH, SLCO5A1, DENND11, HENMT1, SNCB, PHC2, KRTAP12-1, TATDN2, USPL1, BMAL2, NEU4, C1orf74, PYY, PLS1, CT83, TEKT5, CNGA3, CXADR, ZNF442, ALG10B, LMNB2, ITGA2, CEP44, CD9, BTNL2, LIF, FGFR4, KCND2, CABP4, SSX2IP, ZNF320, BLVRA, CX3CL1, SCN3B, HPGD, FRMD3, CHAT, CACNB2, SCML1, SLC35D4, CAV1, CD79B, ADCY6, GABRG1, SLC35G2, LOC112267968, BEST3, CCDC125, TRIM54, NXPE1, FOXD2, ACKR5, ACE, NOP10, DLGAP1, KIT, PSMB9, BPIFB6, JARID2, AMH, HAP1, OOSP3, ALOX15, NT5DC4, ENPP2, USP17L10, RPIA, ABI2, ZNF267, FNDC7, GRIFIN, SCT, PIP5K1B, HNRNPA3, IQANK1, DOC2B, CNTN2, IGFBP5, TAF6L, NT5C1A, CALB2, CMKLR1, SRCAP, BRD10, PHAF1, ZFP41, DCXR, ACP4, AVPR1B, INPP5D, TGM2, MIX23, GRID2, PARP11, NIN, NPTX1, FLVCR2, COL17A1, MT1E, DYRK1B, ANGPTL1, ZNF705A, EMCN, ITPRIPL2, SIT1, FTMT, MCOLN3, DEFB118, NCAPG, OR2A7, IL11, AGO3, PNISR, DHRS11, DSTN, MAMDC2, RWDD2A, ABCG2, TAAR9, OPA3, EEF1A2, PANX3, ZNF597, SFRP5, RETN, PLXDC1, RDH5, RBBP9, DRP2, CIMIP1, DSC3, WFIKKN2, IL6ST, CDRT15L2, MAST2, C2orf68, SOCS2, SLITRK5, GPR174, MLYCD, SERPINF1, BMP6, PIPOX, KCTD4, OR6V1, CA4, FOXD1, DNMT3B, FBXO30, C16orf54, G6PC1, ACP5, EBPL, NFASC, DMKN, ACBD4, BBS9, GGPS1, MYC, FGF12, ATP9B, OXCT2, ZNF865, PDK4, ZFP64, KLHL20, OR1F1, LIPT2, P2RX3, GPSM1, XK, GPT, DEFB126, MSRB2, EPAS1, GSPT2, KLF17, GABRD, SYP, CHRFAM7A, VCAM1, COQ2, MATN4, GTSF1, BRMS1, LRRTM1, GRK7, MTMR7, ATP12A, CFAP418, ITGA3, PAPPA, CCDC9B, TMEM229A, RBP5, C2orf76, SLC7A5, LIPC, HEATR3, SLC36A1, BRICD5, GALNT5, DOCK7, CLHC1, ACCS, PODXL, TMEM63A, PPP2R2C, LCN8, ZNF507, FAM135A, PATE2, USP29, CHAD, REEP3, C2CD4B, DRC9, SKA1, MMP25, ALPL, GRIN2D, DNAJB8, LPL, NFIX, ODF4, GPR55, HGFAC, GOLGA6D, GRIPAP1, PAPSS2, ENKUR, HUS1B, PCDHB9, APOC1, CLDN9, HMGN5, MPEG1, ZPBP2, OR10J5, PCSK2, SLC26A6, WDR77, KCNV2, ENTPD2, MATN2, MARCHF10, PIK3R1, HS3ST2, NIPBL, SENP1, SCN9A, TRMT2B, ATP6V1G2, SLC16A9, TRPC5, GRIN2A, RAX, FBP1, CRYAB, CTSH, RETREG3, KAT2B, CRYBA4, WDR76, SEBOX, TNRC6C, DDIT3, KCNN2, SPEF2, CHSY1, ZNF843, MCCC2, FRZB, KLHDC7B, CLU, NAALADL1, BTBD9, SLC46A1, SPAG11B, RDH14, PTPRE, TSTD1, BSND, TNC, NPY5R, THUMPD2, IL11RA, CATIP, MOG, INTS8, LTC4S, PGBD5, PDGFRA, THEMIS2, TOM1L1, TCAF2, HGF, TLE2, TACR1, TFPI, FRG2C, C5orf15, ACVRL1, FITM1, METTL25, SPHK1, UNC5C, LGR5, CCDC38, PRAP1, TMEM132C, PCDH7, RBM46, PUSL1, P3H4, GFRA2, ANXA9, B3GALT2, GLP1R, ADAMTS13, SMOC2, FCER1G, FGD4, PDCD7, ADIPOR2, CBR1, UBA7, MEIS2, GRB14, N4BP2L1, CCDC116, SLC25A13, PLCB4, MAML2, HNF4G, SLC2A3, ASIC1, SLX4IP, PLCG2, TRIM64, IQCF2, FABP7, TBX15, STAP2, SLC26A4, SERPINA12, ZNF501, CLEC9A, PRSS41, ITPRIP, BCAM, NDFIP1, MATN3, PAN3, SH2D1B, NPY1R, GBP6, TGM7, GABRA1, TTC32, PRRG3, LPCAT3, HAPLN1, DUOX1, ZNF491, CR1L, CCDC24, AASS, DUS1L, CFAP43, CFAP77, ZNF587, GUCY1A1, GUCY1A2, PCDH20, MMRN1, GAS1, ERO1B, MBIP, PAQR7, CSPG4, SYK, COL9A1, ENTHD1, PLEKHG4B, RAB40A, CLDN4, CDC40, PTPN6, NPHP4, SNCG, BMI1, ZYG11A, ATAD3B, CNBD2, TTPA, NUTF2, GINM1, KRT79, LEFTY2, MRAP, CLCA2, SIRAL1, NMNAT2, CHRNB3, TPK1, DLX2, MT1G, PAQR3, PITPNM2, UHMK1, ALPG, TMED6, FXYD5, ADCY2, HNMT, KRT18, TBC1D12, SAP30BP, ZNF500, NUGGC, C6orf118, ARHGEF5, WDR89, SYT4, METTL27, EEFSEC, NKX1-2, SLK, ZSCAN23, SLC18A3, CASP14, CLDND1, MYO5B, SIX6, TCF21, KRT8, TRIL, ARHGAP6, HPCA, SOBP, OR5V1, XG, RARB, TAC3, LAMTOR4, UBE2U, CRYBG3, GPR85, CC2D2B, DPP7, ARL6IP4, ALOX12B, CDS1, CHGB, GRK1, SLC25A26, PRELID1, GPR35, ST8SIA1, SLC22A2, HMGXB4, ENTPD3, CCSAP, GUCY2D, ERGIC2, CCDC78, TMED4, ZBBX, ARFGEF2, DCX, NGF, SPANXA1, GPR153, LMTK1, APBA2, BCAN, MET, CLGN, STX12, GCNT2, RORB, LAMC2, ERGIC1, STX3, ETV4, AMY2B, MBD3L1, SLC25A40, PLP2, AGTR2, CTAG2, DNM3, PLCL1, TLX2, CELSR1, CYB5D1, LY6G5C, ANKRD28, TP73, CCDC91, H3C8, FYCO1, MCTS1, MAPRE1, PDE11A, BMPER, RASEF, SFRP1, DUSP29, PPP1R35, KLKB1, SLCO6A1, GRK4, PLGLB1, COL4A3, HLA-C, LYPD5, CILP, DSP, CD4, ADCY8, EGF, KLK10, LST1, PWP1, FXYD4, NLN, CERT1, GDAP1, SARS2, TM4SF1, RBMXL2, CRYGD, SLC22A9, NAPRT, PRSS54, TM2D3, HAND1, FCSK, TICAM1, C19orf33, NCAM1, USO1, CKMT1B, ZCCHC24, DACT2, SLC5A5, MEOX1, ANKRD30B, FRMPD2, ZNF530, ZCCHC9, TMPRSS2, GABRE, TNFRSF11A, CATSPER3, POFUT1, PRKRIP1, CD86, SLC16A8, MYLK4, OR1Q1, CNTNAP1, NUBP2, BRINP3, NPR1, LAMA3, LPCAT1, IQCM, FZD5, TERT, GPRC5C, SPIC, CAPN10, ACTA2, RSAD2, ARFRP1, GCH1, SH3BGRL2, TSACC, DLGAP2, AFF1, FNDC8, SLC25A35, SP6, RDH8, TESPA1, DHDH, NTRK1, GMEB1, RBFOX2, RNPEPL1, RNASEH2C, THAP8, GRIA3, PRPH, IL25, SPMIP6, ZNF671, TRIM74, NPHS1, LSAMP, PDE1C, DCHS1, APLP1, TIGD3, CDH13, MEF2C, DNM1, CCDC54, BMP5, TRAF7, CLDN10, VEGFD, DOCK5, PCDHB4, DCDC2C, ADAMTS5, CLDN1, H1-8, FIGNL1, TTI1, STARD13, FLI1, SYCN, ZNF536, CFAP91, VPS18, NPR2, NDUFS7, TBC1D10A, OR9K2, EFCAB12, SLC6A2, PKP2, POMGNT2, RGR, FBXL8, RHOH, ASAP1, ECHDC1, BTBD2, OR52E2, WNT11, KLF9, KDR, AGPAT1, IGSF11, HIC1, ATP5MG, KYAT3, H3Y2, UBASH3A, NARS2, SKIL, TRDN, ZCCHC7, UBXN2A, COL1A2, ID4, ZMYND12, NUF2, CAVIN2, SOAT1, TBX18, CAPG, EPS8, DSG2, KIAA2013, P2RX6, ISOC2, FBXW9, CATSPERB, GNPTG, CRTC1, GOLGA6L10, DLG2, UTP14C, PMAIP1, MAPT, MGARP, FOXL3, ISYNA1, RGS3, DNAH12, ABHD1, DNASE2, B9D1, IPMK, MAP10, SPTBN5, ATXN7L2, RNF152, FSTL1, ZMYND10, POU5F1, CRLS1, GPR176, RTL9, GJD4, PTGS2, VKORC1L1, CDX4, GPER1, SASS6, GPR135, CLDN6, C1orf159, RTN1, CD19, LAD1, SLAMF7, TMPRSS11F, ATXN3L, SHC2, ACKR1, IFI16, ALDH1A3, CACNA1E, TIE1, JUN, ESRRB, C1orf35, CCDC138, MAGEL2, FAM124B, CCDC102B, UBE2W, F10, SLC35G5, CYP21A2, OSR1, SIN3B, S1PR3, TRPM1, FNDC1, TBX3, KLHL25, CNR1, KCNIP3, ZNF346, RIPPLY3, POU4F2, TBPL1, TYW5, DUSP4, PCDH9, ABCG4, PRB3, ERI2
